Source: Rummagene, which extracts columns of genes from supplementary tables. Genes are given as human symbols even where the study used another organism, and not in the table's order.

Genes (84): PGLYRP4, ICAM3, SIGLEC10, CHST4, GBGT1, PGLYRP3, HS3ST4, CLEC2L, GALNT13, CLEC1B, HS3ST5, A3GALT2, CLEC6A, CD209, B3GAT2, FUT7, KLRB1, NDST4, MGAT3, LGALS7, ICAM1, VCAM1, CLEC4D, CD72, FUT3, GCNT3, LARGE2, B3GALT2, LY75, B3GNT5, CHST2, CHST9, LGALS9, B3GNT7, ASGR2, MFNG, B3GNT4, ST8SIA1, CLGN, KLRC1, KLRD1, BCAN, ICAM2, SIGLEC12, CLEC10A, CLEC4C, GCNT4, CLEC12A, MBL2, SELE, PGLYRP1, HAS1, SIGLEC14, ST3GAL3, CD69, UGCG, LCT, LGALS2, KLRG1, NCAN, CLEC2A, CHODL, UGT8, KLRK1, ST8SIA3, UGT3A1, ST3GAL6, ASGR1, KLRC4, ATRNL1, PIGR, CLEC7A, GAL3ST1, CLEC4F, SELL, CLEC4E, CLEC12B, FCN1, L1CAM, CHST3, HS6ST3, PGLYRP2, GCNT2, CLEC9A
Column: thnov14p5184s2.xlsx-Sheet1-Table_S1_Differentially_expressed_glycan-related_genes_in_chemoresistant_BC_patients_who_attained_RCB-III_or_imputed_resistance_to_DOX

Genes (82): CLEC2L, C1GALT1, UGT8, GALNT13, GCNT4, ICAM2, ICAM1, FUT8, LCT, GAL3ST4, ST8SIA1, B4GALT5, B3GNT5, CHST6, GALNT12, ACAN, SLC35B2, CLEC3A, B4GALNT2, ASGR1, VCAM1, LGALS2, HAS3, LGALS9, GCNT1, CLEC4C, GLCE, PGLYRP4, GALNT14, HS3ST3B1, SELE, MAN2B1, B3GNT3, FUT3, B3GNT7, KLRB1, PGAP1, HS3ST1, CHST11, KLRG2, SELL, LY75, CLEC4E, SIGLEC1, IDS, PIGR, FUT4, SLC35A3, CLEC7A, ST3GAL6, MGAT5B, CHODL, ST6GAL1, SIGLEC6, SIGLEC9, ASGR2, PIGH, EXTL1, SIGLEC7, UGCG, ICAM3, IDUA, B4GALT3, UGT3A2, FBXO27, KLRK1, CD72, ATRNL1, FCN1, FUT7, HPSE, GLA, CALR, KLRD1, MGAT3, GCNT2, KLRC1, SIGLEC10, ST8SIA4, CHST3, CLGN, CHST2
Column: thnov14p5184s2.xlsx-Sheet1-Unnamed_1

Genes (18): NUP93, RTN3, EIF3H, DDX20, VDAC2, ANXA2, CAND1, FUBP3, FAS, BIRC6, DDX6, ARF4, HSDL1, FLNA, EPAS1, RBBP4, TLN1, MYH9
Column: thnov14p5184s4.xlsx-Table_S2_intact_glycopeptides_w-Unnamed_9

Genes (582): ZNF598, MRPL13, CDC42BPA, PRKAA1, RPS16, ATP2A2, IKBIP, NDUFA12, RBM38, H2AC14, CCND1, DMD, KIF14, KTN1, NDUFV1, PDF, MRPL47, GMPPA, MYO1E, MRPS7, TMEM109, RPS29, ECHDC1, NFU1, STOML2, PTRH2, LACTB2, NCK1, DHCR24, MYO1C, CCNB2, DNMT1, RPS15A, SACK1D, UBXN4, NCEH1, S100A16, MRPL3, NDUFAF7, HNRNPD, NOP10, C1QBP, FASTKD4, DDT, SPATA20, ABCF3, LRPPRC, NCLN, STXBP1, CAPNS1, FNDC3A, NDUFA9, H3C15, MRPL14, COX5A, EXOC1, MRPL37, H1-5, EPS8, C6orf120, TMEM70, CTSB, LMAN1, BLOC1S4, MTO1, GPX1, CDK1, PIK3CA, ATL3, CSPG4, THYN1, GANAB, GPD2, MPDU1, CD109, PRIM2, GNAI2, SLC4A7, PDHB, TSFM, CHID1, ARSA, CYC1, GRPEL1, RARS2, SFXN1, MRPS2, TELO2, GPRIN1, NDUFS3, DIAPH3, ODC1, S100A10, BCKDHB, RHEB, ATP5PD, EPM2AIP1, NSUN5, TFAM, UBE2J1, LYPLA1, PRC1, RMDN1, ATP5PO, NDUFS8, ALDH1B1, AP3S1, PDPR, THBS1, CS, GGH, RPN2, ATG16L1, TOR1AIP1, MTX2, MRPL15, MRPL46, ITGA6, RAB7A, SIRT5, ALDH7A1, DHODH, CYB5B, ICAM1, TPP1, NDUFB4, TUBA1A, NDUFV2, ARHGAP29, DEGS1, HSDL2, GSTK1, MRPS22, SRPRB, HCCS, EMC7, DGKA, HSD17B11, DCD, DBT, CTSZ, MECR, NDUFB1, HIBCH, KATNAL2, HSD17B12, BCAT2, COX20, OPA1, PACS1, FIBP, OXCT1, FSCN1, OCIAD2, ERCC2, VPS33A, ZMYM2, IKBKB, FH, RPL35A, GPX8, ALDH2, STOM, RPS9, KEAP1, CCDC47, DLST, KIF23, CDC16, AIFM1, JCHAIN, ATAD3A, NDUFA10, SNTB2, NIPSNAP2, FLOT2, KCTD14, NDUFS2, ISCA2, SLC25A6, C8orf82, UTP4, MRPL54, POLR2J3, UBASH3B, GFM1, STT3A, UTP20, ANXA2, ABCB1, HIBADH, ANPEP, EXOSC10, TMEM43, LDHA, TTC17, ACOT1, IDH3B, PRNP, COMTD1, MRPS25, DECR2, AP2A2, RIPOR1, CDH2, TTL, CLPP, ME2, IMMT, RTCA, SSR4, DTYMK, IDH3A, FKBP8, HADH, LRRC59, ATG4B, IDH3G, LAMC1, ZNF451, DARS2, DNAJA3, COX5B, SDHB, PPP6R1, NPTN, MRPS34, CAVIN2, GAN, FARSA, ATP5PB, GPS1, SSR1, MRPL28, YARS2, SLIRP, H4C1, ATP5MG, MTHFD1L, COPS6, GNG12, DLAT, ABHD14B, HM13, MRPL10, PKIB, SNRPB2, PON2, GRSF1, PMPCA, SLC25A5, POLD1, NOMO2, IBA57, ABI2, NDUFB11, ABCB6, EIF2AK4, HIGD1A, DPM1, NDUFB10, HSPA9, TOR1AIP2, PAFAH1B2, ACAT1, EMC1, LARS1, MRC2, MICU2, SEC61B, UBE2N, FBP1, CYB5R3, TRAP1, RIN1, ELAC2, PRSS21, PRDX3, ITGA5, UQCRC1, RAVER1, SEMA3D, NEDD4L, NDUFAF4, EHD2, ASPH, COLGALT1, FOXA1, ANLN, ERLIN1, AGR2, ERAL1, FBXL18, HAUS8, NUDT19, MTHFD2, CAMK2D, PARP2, KGD4, COX6A1, CDA, RPL14, ACADM, SAR1A, UQCRQ, RAB23, PTRH1, LONP1, MRPL43, PARP1, PRKCA, FASTKD5, MAGOHB, DLG1, RLIG1, ISCU, ATP5ME, MRPL22, NT5DC3, VDAC1, CAVIN1, RPL37A, OVCA2, PNPT1, RP2, MSN, HADHB, SUCLA2, ATP5IF1, ACSL3, TMOD3, MRPL11, CIT, MRPL39, STAT6, ALCAM, HADHA, UQCRC2, ATP5F1B, DSG2, POLDIP2, PDS5A, MRPL45, GLS, NDUFB9, PLOD3, TUBB, ACSL4, MCU, RAB2A, FLOT1, PGRMC2, RPS4X, COMT, SPCS3, LRRC57, PDE12, MMGT1, RECQL, ACSF3, SCYL2, PGRMC1, DAP3, FSTL1, NUP42, PTK7, SURF1, COX7A2L, EIF4A2, RTL8C, AP3M1, TIMM44, GPD1L, VDAC2, PSMG2, P3H1, XRCC4, NFS1, GNB4, HDHD5, POLR2L, ESYT2, RO60, PDHX, TFF1, ITGB1, ACO2, PHLDA2, SPRYD4, ECSIT, TIMM50, ATP5F1C, DDRGK1, DDOST, MRPL4, LPP, RAD21, NSDHL, STT3B, SCO1, PLCB1, SARS2, GLUD1, MRPS23, PDP1, TOMM70, MOGS, RPS10, GCDH, ARRB2, SOD2, MRPL44, SEC61A1, VDAC3, RPL10, IARS2, LETM1, DMAC2, TK1, CEP164, TUFM, RHOC, UQCRB, COXFA4, HSPE1, NOS2, RRBP1, TFB2M, CPOX, ARPC4-TTLL3, VAPA, PPFIBP1, RAB18, TPX2, KPNA2, NNMT, APMAP, MRPL55, IFI16, PRRC2C, FDXR, PDHA1, RPS18, ACAD9, ECT2, RPL26, NDUFA6, GTPBP10, RDH11, ACSF2, OGDH, TMEM33, CORO1C, RPN1, NDUFB8, TOR1A, HMOX2, TOR1B, FAHD2A, PITRM1, ECI1, MRPL38, AHNAK, MAP1B, NOCT, GOT2, RPL36, FN1, SLC25A3, CTNNB1, SEC63, SNW1, KIFC1, UBE2L6, OTUD7B, AFG3L2, COX4I1, TMX1, DAD1, DIS3, MRPS18B, SHMT2, SUPV3L1, GUK1, HACL2, CLPX, MAP4, CDK5RAP1, AK3, GUSB, PKP3, MRPL1, L1CAM, NCSTN, SHARPIN, NDUFS6, TAGLN, KIFBP, PRDX4, NDUFS5, PAK1IP1, SSBP1, CTNNA1, CDC27, TSPAN14, EIF2B5, HINT2, ICAM2, RAB35, ERLIN2, CANX, VIM, ECI2, ITGAV, ABHD10, RPL18A, NNT, NHERF2, MRPL9, PLOD2, IFITM3, IVD, UCKL1, MAP4K4, CRYZ, DHRS7, ENG, WARS2, OCIAD1, BCKDHA, VPS13C, MPST, MRPS26, PPOX, SRP54, KIF11, L2HGDH, LYRM7, RACGAP1, EZR, ALDH5A1, ACTB, UQCRFS1, CKS1B, RNGTT, MRPL20, MRPS27, UQCRH, SUCLG1, CCDC90B, MDC1, ETHE1, IDH2, POMK, MEAK7, LSM2, ITGA3, AGK, PHB2, RHOA, PRPS2, HSPE1-MOB4, HACD3, CRYAB, TGFBI, ZC3HAV1, HSD17B10, NDUFA13, MRPS5, SMPD4, SNRPE, FYTTD1, PPP1R21, DNAJC19, NDUFA11, HSPD1, ACOT9, PCBD1, PRCP, CISD1, CKAP4, MRPS30
Column: thnov14p5184s6.xlsx-Table_S4_proteins_identified_in-Unnamed_1

Genes (113): PGAM1, PRDX5, MARCKS, ACTG1, VAT1, TXN, CALM2, HNRNPM, MATR3, RPL7A, TUBA1A, VDAC2, SLC1A5, CDC42, CAPZA1, RAB1B, ANXA3, FASN, CLIC1, PSMA5, ATP5F1B, SEPTIN7, EIF6, H2AC6, GOT2, PABPC1, RPS2, TXNDC5, BASP1, HNRNPA1, CALR, KRT18, TRIM28, HSPE1, PHB1, GFPT1, TUFM, CCT8, RPN1, TAGLN2, RACGAP1, EHD1, LDHA, SYNCRIP, GNG12, HNRNPU, XRCC6, SERPINH1, CS, EIF5A, HSPD1, RPL3, TUBB4B, YWHAB, DHX9, IMPDH2, HSD17B10, VDAC1, NQO1, FABP5, CD9, CTNNA1, CCT6A, GAPDH, SRSF1, ICAM1, TCP1, ABCB1, CKAP4, YWHAG, CALML5, CALU, EEF1A1, RPS16, H1-5, MIF, H4C1, MDH1, PEBP1, NPEPPS, RPL18, WDR1, RAB7A, ANXA11, ANXA5, HSPB1, RPL17, KPNB1, RPLP0, ATP2B4, CLTC, ACTB, MTPN, PSME1, NRAS, GNB1, KIF23, CANX, RPL4, AHCY, SLC25A6, PDIA4, DYNC1H1, P4HB, SEPTIN9, EIF2S1, ATP5F1A, CFL1, PAICS, DDOST, IMMT, PPIB, PTGES3
Column: thnov14p5184s7.xlsx-Table_S5_proteins_identified_in-Unnamed_1

Genes (366): SLC3A2, UBE2Q1, AKAP12, FXR1, ADNP, CACYBP, ZYX, NUDT5, NUMA1, SLK, KPRP, S100A8, GTF2I, ARFIP2, CNN2, EGLN1, PARP1, UBAP2, DPH5, SSB, FLNA, NCAPD3, CDK12, EDC4, MCTS1, EIF5B, TBCB, MBD3, PJA1, NUP50, SEC23IP, PGRMC1, PTPN23, HSPA1B, HDAC1, PAF1, POLR3D, FYCO1, SALL2, ACTG1, SLC7A5, KLC1, NSF, TPI1, TCOF1, ANXA1, DIDO1, EIF3F, RIPK2, RUVBL1, CUL4B, PRPF31, HSPA8, LGALSL, TP53BP2, BOD1L1, CHMP4B, STRN4, EEF1D, ACTA1, PRPSAP1, HUWE1, CAST, S100A7, GIT1, THOC2, NUP214, PRRC2A, TRIR, VPS51, DHCR24, DNAJB1, PLIN3, KIF5B, NUCLEOLIN, RANGAP1, ATG3, FLYWCH2, ELOA, CDC73, TPX2, ST13, PRMT5, WRNIP1, CHAF1A, HAT1, PRDX2, NUP153, ARHGAP17, ATP2B1, EPB41L2, MTA2, PAK2, S100A9, EIF3J, OSBPL11, NHLRC2, WDR5, PSMD9, CD2AP, DNM1L, KDM3B, EIF4EBP1, HDAC2, EPS15L1, AKAP1, DLST, AP2A1, UBE2O, CKB, NCOR1, SDCBP, PSMD13, SERPINB12, COPS3, MARCKS, CAP1, TRIM28, MRPS28, SMARCA5, USP22, PRRC2C, GCN1, NASP, WDHD1, ELP4, VPS4A, HCFC1, SYAP1, CNOT12, ZNRD2, PRPF19, RPRD1B, POGZ, NUDC, EXOSC4, UBA1, TTF2, CKAP5, HSPA9, SNX4, PLK1, MAP1B, COPS2, ADD1, SH3GL1, CIAPIN1, SUGT1, NAP1L4, RECQL, HNRNPD, SSRP1, SSBP1, CIP2A, DIAPH1, YWHAE, WDR44, UBXN7, AP1G1, ERCC6L, DCP1A, RPAP3, MAGED2, STAM2, ACACA, FMR1, DFFA, PFDN6, HSPA5, DBN1, LGALS1, WDR43, NIF3L1, PUF60, GATAD2B, DCTN2, LZTFL1, ANKLE2, VTA1, CSE1L, PPP6R3, SMARCC1, AFDN, EIF2S2, DLAT, VCP, PKN2, NPM1, RPA2, LEO1, PSME3, TPD52, TPD52L2, PCNP, PRKAR2A, ANXA2, STRN3, LUZP1, TAB1, MOV10, RIOK3, CDV3, KIF11, RANBP1, LRRC10B, PC, CEP97, EML4, GART, ENSA, PAICS, EEF1B2, EIF5, CDC123, SIN3A, TAGLN2, ENAH, PRPF4, NFKBIE, DPYSL2, SAP30BP, STAT3, WARS1, CCT8, XRCC6, NOL11, CCNK, CNOT1, CBX3, IFT27, MYH10, FXR2, MRPS14, FABP5, PLS3, ATG4C, MCCC1, UCK2, RRP9, CCDC85C, MYH9, AHNAK, MXRA7, PRDX6, UBE2M, KTN1, MRE11, SOAT2, DENR, RBM12, RPS6KA3, OSBPL9, DDX46, RPA1, EEF1G, MAP2K3, HDLBP, USP7, SPAG9, AGGF1, ZC3H11A, RBBP4, NFKB1, ELP6, SH3PXD2B, RELA, RABGAP1, GPS1, PPP4R3A, NCAPG, GOLGA4, HDGF, KEAP1, MYL6B, ELOC, GSPT1, MRPL50, ANAPC15, EIF4G1, DCP1B, MTA1, SART3, SUPT16H, PSMD12, PPP2CA, ACTB, SHTN1, CHMP5, DPYSL5, ATG2B, HSPA4, BPTF, STIP1, PMPCA, NPM3, RABEP1, TLN1, EFHD2, EYA3, PHACTR4, ARFGAP3, ARPC5, OGT, RPRD2, SEC24B, ZC3HAV1L, JPT1, GEMIN5, TCERG1, STAM, ATP2A2, MSH6, DIAPH2, CHORDC1, ELP5, RBBP7, DDX42, STRN, LSM8, RANBP2, TACC3, SERPINB3, MSH2, VAPB, PAFAH1B1, SIRT1, CEP170, SPART, SNX5, PRMT1, HGS, GMPS, RAD50, C1QBP, PRPF3, EHBP1, SBNO1, ADD3, TIMMDC1, HAUS5, CALD1, DDB1, ESYT1, TBC1D15, MAP4, TMPO, PDLIM1, ASNS, GORASP2, HSP90AA1, RANBP3, WAPL, GATAD2A, EIF4G2, DOCK7, DBNL, STAT1, VAPA, MSN, ANLN, HSPH1, TWF2, PAPOLA, DNAJC7, ALG1, MED1
Column: thnov14p5184s8.xlsx-Table_S6_Proximity_labelling-Unnamed_10

Paper: PMC11388069
